Paper: PMC8440967
Gene lists read by software from the paper's tables and supplementary files (Rummagene). Names were converted to human gene symbols, whatever the organism studied; row order is not kept.

Column: Table_1.xlsx-Sheet1-Unnamed_3
Caption: related biochemical tests, or imaging examinations of the patients to make the final diagnosis (**Supplementary Table 1**)  Click here for additional data file
Genes (39): MAP2K1 TP53 ELN KCNJ11 GAA ACADM GABRB2 ANKS6 ASL IFIH1 ATP7B CFH P4HB ALMS1 RAG1 ABCC9 KMT2D GPI CPT2 G6PC1 EIF2AK3 MCCC1 SCN1A RYR1 FBN1 BTK MID1 MPZ MMACHC SCN5A SDHB HMGCS2 KRAS IL10RA IGHMBP2 SCN2A IL36RN TNNI3 CASZ1
